Paper: PMC12130807
Gene lists read by software from the paper's tables and supplementary files (Rummagene). Names were converted to human gene symbols, whatever the organism studied; row order is not kept.

Column: cd-24-0805_supplementary_table_2_suppst2.xlsx-Sheet1-Unnamed_3
Genes (58): ADIPOR1, ADIPOR2, ALDH1A1, ALDH3A2, ALOX15, ATR, CAMKK1, CAMKK2, CAT, CD36, CYP1B1, CYP2E1, ERCC1, FAS, FBXO48, GPX1, GPX3, GPX4, GPX6, GPX8, GSTA1, GSTA2, GSTA3, GSTK1, GSTM1, GSTM2, GSTM4, GSTM5, GSTO1, GSTO2, GSTP1, GSTT2, GSTZ1, KEAP1, MAOA, MLH1, MSH6, NOX5, NOXA1, PARP3, PRKAA1, PRKAB1, PRKAB2, PRKACA, PRKACB, PRKAG1, PRKAG2, PRKAR1A, PRKAR1B, PRKAR2A, PRKAR2B, SIRT1, SOD1, SOD2, SOD3, STRADB, XRCC1, YAP1
